Paper: PMC4411361
Source: Rummagene, which extracts columns of genes from supplementary tables. Genes are given as human symbols even where the study used another organism, and not in the table's order.

Column: mmc1.docx-0-Gene
Caption: Supplementary data 1PrimerSeq design result and RT-PCR analysis of an AS event in HNRPLL Automatically generated figures by PrimerSeq based on RNA-seq data for human heart (A) and testes (B) along with the RT-PCR result (C) for HNRPLL. The RT-PCR result of testes supports a novel isoform (the 114 bp PCR product) not present in the UCSC Known Genes annotation. HNRPLL, heterogeneous nuclear ribonucleoprotein L-like
Genes (5): HNRNPLL, NF2, TJP1, TRIP10, VCL
